Paper: PMC5783499
Source: Rummagene, which extracts columns of genes from supplementary tables. Genes are given as human symbols even where the study used another organism, and not in the table's order.

Column: mmr-17-02-2853.nxml--Name
Caption: SYBR Premix Ex Taq kit (Takara, Dalian, China). The primer sequences were displayed in **Table I**  Primers used in RT-PCR analysisWWTR1ForwardReverseCyclin ACyclin D1Cyclin Ec-MycBcl-2XIAPBaxASNSID1SMAD3BTCGAPDH
Genes (9): ASNS, BCL2, BTC, GAPDH, ID1, MYC, SMAD3, WWTR1, XIAP
